Paper: PMC7647824
Source: Rummagene, which extracts columns of genes from supplementary tables. Genes are given as human symbols even where the study used another organism, and not in the table's order.

Column: main.nxml--Gene_name
Caption: (Applied Biosystems, Carlsbad, CA). All primer sequences for chicken macrophages genes are listed in **Table 1**  Primer sequences used for qRT-PCRCD40CD80CD83CD197IL-6IL-1βTNF-αIL-10iNOSTLR1TLR2TLR4TLR15MyD88TRAF6NF-κB p65JNKβ-actin
Genes (11): CCR7, CD40, CD80, CD83, IL10, IL6, MAPK8, TLR1, TLR2, TLR4, TRAF6
